Paper: PMC7353043
Source: Rummagene, which extracts columns of genes from supplementary tables. Genes are given as human symbols even where the study used another organism, and not in the table's order.

Column: ijms-21-04442.nxml--Target
Caption: used as a template for PCR with specific primers pairs (Evrogen, Moscow, Russia; see **Table 1**)  Primers used for receptors expression analysisHRH2DRD1DRD5A2BA2AHTR4HTR6HTR7
Genes (6): DRD1, DRD5, HRH2, HTR4, HTR6, HTR7
